Paper: PMC6306344
Source: Rummagene, which extracts columns of genes from supplementary tables. Genes are given as human symbols even where the study used another organism, and not in the table's order.

Column: mmc1.docx-1-Gene
Caption: Supplementary material
Genes (10): CCN2 CCR2 COL1A1 COL1A2 COL3A1 GAPDH IL4 MMP3 SMAD3 SPARC
